Source: Rummagene, which extracts columns of genes from supplementary tables. Genes are given as human symbols even where the study used another organism, and not in the table's order.

Genes (12): ANO4, ATP6V1H, CCHCR1, COG5, CR2, MAGEE1, MLH1, NANP, PRMT9, RGS22, TCEANC2, TPPP
Column: pone.0158844.s006.docx-0-Gene_name
Caption: 280 pTyr peptides (approximately 76.7% (280/365) were identified by the targeted LC MS/MS analyses (**S1 Table**)  Identified pTyr peptides in the SW480 and SW620 cell lines.(DOCX)  Click here for additional data file

Genes (7): CENPF, MAGEB3, SEPTIN4, TMEM187, TMPRSS9, UPP1, YTHDC1
Column: pone.0158844.s006.docx-1-Gene_name

Genes (5): HPSE, LCK, NOP14, PDHA1, ZNF112
Column: pone.0158844.s006.docx-2-Gene_name

Genes (5): KIAA0408, PCCA, PFKL, PTS, SENP1
Column: pone.0158844.s006.docx-3-Gene_name

Genes (5): FNBP4, GANAB, GCN1, KDM2B, ST6GALNAC4
Column: pone.0158844.s006.docx-5-Gene_name

Genes (6): DNAH1, PLK1, PTPN14, RAP2A, SPOCK1, TTN
Column: pone.0158844.s006.docx-6-Gene_name

Genes (20): BDH1, CRELD2, EPDR1, GALNT13, GPR50, GSK3A, LIFR, MTA1, NEB, PDS5B, POMT2, PRDM2, PRKDC, PUS7L, SAXO4, SETBP1, SGPP2, SYTL1, TMTC2, ZNF404
Column: pone.0158844.s006.docx-7-Gene_name

Genes (9): ADAMTSL2, ANKRD13B, BECN1, CHPF, KMT5B, MGAM, MYO15A, SDHA, SMG9
Column: pone.0158844.s006.docx-8-Gene_name

Genes (14): ARHGEF12, CBY2, CDK2, DDX41, DYNC1H1, HYLS1, LAMA3, LYPD1, NIFK, OR2B3, OSBPL3, PDS5A, TBK1, TTN
Column: pone.0158844.s006.docx-9-Gene_name

Genes (7): BAP1, GBE1, PDCD2, PDLIM4, SKIC2, SLCO2A1, SMC1B
Column: pone.0158844.s006.docx-10-Gene_name

Genes (31): ACAD8, ARID4B, ASPM, CCND3, CDK2, CILK1, CRIPTO, CTAGE1, CTTN, EHF, EML6, FBN3, FGFR3, FLAD1, INO80D, KDM2B, LAPTM4A, MLX, MTX3, NAA10, PGRMC1, PPP1R3E, RAI1, REPS1, SCAI, SERINC3, SERPINF1, SHC1, SORBS2, WDR64, ZNF287
Column: pone.0158844.s006.docx-11-Gene_name

Genes (14): ASH1L, COBL, GSK3A, KCNQ2, NCAM2, OR52J3, PIGC, PLK2, PPID, QRFPR, SLC12A1, TMOD4, TRPM1, ZNF891
Column: pone.0158844.s006.docx-13-Gene_name

Genes (5): EHHADH, GRAMD1B, HLA-DRB1, HYLS1, JMJD1C
Column: pone.0158844.s006.docx-14-Gene_name

Genes (5): AOX1, CAMTA1, ENTPD4, SEMA4C, ZNF273
Column: pone.0158844.s006.docx-15-Gene_name

Genes (5): APBB1IP, ATP2A2, CEACAM19, GRIN2D, VPS13C
Column: pone.0158844.s006.docx-17-Gene_name

Genes (6): DYNC2I1, HORMAD1, SETBP1, TMF1, TRMT44, USP36
Column: pone.0158844.s006.docx-18-Gene_name

Genes (11): APBB1IP, CNOT12, DNAJC15, IGF2BP2, KPTN, MED27, MYH15, NUDT1, PARG, SMAP1, TLN2
Column: pone.0158844.s006.docx-19-Gene_name

Genes (13): AUNIP, BARHL1, HECW2, HEG1, KIDINS220, LATS2, NOB1, POMT2, TNS1, TYW1, XRN2, ZCCHC2, ZNF541
Column: pone.0158844.s006.docx-20-Gene_name

Genes (5): ADGRE3, DEPDC7, KCTD14, NIPSNAP1, SFXN3
Column: pone.0158844.s006.docx-21-Gene_name

Genes (6): DDX11, LHX4, PIGC, SSH3, TSC1, WDTC1
Column: pone.0158844.s006.docx-22-Gene_name

Genes (16): BROX, CACNA2D4, EFCAB6, FAM186B, IQSEC1, IRF2BP2, KANK4, PARG, PRR14L, RPTN, TMEM126B, TMEM8B, TTC7B, UTP25, VPS13B, ZBTB49
Column: pone.0158844.s006.docx-23-Gene_name

Genes (13): COL19A1, IFT88, MAN2A1, MAP1A, NCOA1, PLEC, SART3, SCN5A, SPAG1, STARD6, TRMT5, UGT8, ZFHX3
Column: pone.0158844.s006.docx-24-Gene_name

Genes (14): CLNS1A, CYP3A5, DNM1L, ELL, HMGB4, KLRK1, LAMA1, MYMK, NFATC1, NR0B1, PTPN4, RNASE1, TAF8, VWF
Column: pone.0158844.s006.docx-25-Gene_name

Paper: PMC4934865
